Source: Rummagene, which extracts columns of genes from supplementary tables. Genes are given as human symbols even where the study used another organism, and not in the table's order.

Genes (105): ACVR1C, ACYP2, AFDN, ALDH2, ANXA3, ATG16L1, ATP10B, ATP11B, ATXN2, ATXN7, AUH, BCL11A, BCL3, CBLN1, CDKAL1, CEP120, CES1, CFAP20, CFHR1, CHSY3, CLMP, CMKLR1, COL4A1, COL4A2, COL5A3, CPNE4, CPS1, CSNK2A2, CTSS, CYP3A7, DRAM1, DYSF, EDN3, EEIG1, FAT4, FGF2, GLIS1, GLP1R, GNB2, HCN4, HES1, HHATL, HLA-A, HOXB2, HS3ST4, HSPA6, ICOS, IDE, IFTAP, IGFBP4, IGFBP7, IMPA2, JPH1, KAT2B, KCNQ5, KSR2, LARGE1, LRMDA, MAT2A, MC4R, MECOM, MMP15, MYEOV, MYO9B, NCOA7, NEGR1, NHSL1, NSD1, NSUN3, ODF4, PAPSS2, PAX4, PKD2, PLLP, PLXDC1, PPP4C, PRDM14, PSMD6, RBM19, RPP21, SCGB1A1, SEPTIN9, SERINC2, SLC22A12, SORL1, STK39, STN1, TBC1D4, TCF21, TCF7L1, TEX35, TLE3, TMPRSS11A, TRAM2, UBE2E2, UVSSA, WDR11, WFS1, WIPI1, XKR6, ZBTB20, ZC3HAV1, ZEB1, ZNF319, ZNF596
Column: mmc6.xlsx-S7_Novel_associations-Unnamed_5
Caption: We identified 122 novel associations for 32 traits among the significant associations (**Table S7**)  Table S7. Information on the novel loci identified in KoGES, related to STAR MethodsWe report information, including GWAS results and minor allele frequencies of the novel loci identified in KoGES

Genes (2428): A2ML1, A4GALT, AASDH, ABCA1, ABCA10, ABCA6, ABCA7, ABCA8, ABCB1, ABCB11, ABCB4, ABCB6, ABCB9, ABCC10, ABCC2, ABCC4, ABCC9, ABCE1, ABCG2, ABCG4, ABHD1, ABHD17C, ABL2, ABT1, ACAA2, ACACB, ACAD10, ACADS, ACAN, ACD, ACKR2, ACKR5, ACSBG1, ACSS2, ACTL6B, ACTMAP, ACTR1A, ACVR1C, ACVRL1, ACYP2, ADAM33, ADAMTS13, ADAMTS17, ADAMTS3, ADAMTS6, ADAMTSL2, ADAMTSL3, ADAMTSL4, ADAP1, ADCY3, ADCY9, ADD1, ADGRG1, ADGRG3, ADGRG5, ADGRG6, ADH1A, ADH1B, ADH4, ADH5, ADH6, ADM5, ADORA2A, AEBP1, AFDN, AFF1, AFG2A, AFG2B, AFP, AGAP4, AGBL2, AGBL5, AGFG2, AHI1, AHNAK, AIFM3, AK1, AK3, AK5, AK6, AKNA, AKR1A1, AKT1, AKT1S1, ALB, ALDH16A1, ALDH1A1, ALDH1A2, ALDH2, ALDH8A1, ALDOA, ALDOC, ALKBH2, ALOX5, ALPK2, ALPP, ALX3, AMFR, AMPD2, AMZ1, ANAPC10, ANAPC13, ANAPC5, ANAPC7, ANGPTL1, ANGPTL3, ANGPTL8, ANK1, ANKDD1A, ANKDD1B, ANKRD13A, ANKRD17, ANKRD31, ANKRD33, ANKRD52, ANKS1A, ANKUB1, ANKZF1, ANXA3, ANXA7, ANXA9, AP1G1, AP2B1, AP3D1, AP4E1, AP4M1, APC, APOA1, APOA4, APOA5, APOB, APOC1, APOC2, APOC3, APOC4, APOE, APOF, APOLD1, APRT, ARAP1, ARF5, ARHGAP45, ARHGAP8, ARHGEF12, ARHGEF19, ARHGEF2, ARHGEF28, ARHGEF3, ARL17A, ARL17B, ARL2BP, ARL3, ARL6IP4, ARMC9, ARNT, ARPC3, AS3MT, ASH1L, ASPM, ASTN1, ATAD1, ATF7, ATF7-NPFF, ATG16L1, ATG16L2, ATG4C, ATG9A, ATP10B, ATP11B, ATP13A1, ATP13A2, ATP1B2, ATP1B3, ATP2A2, ATP2B1, ATP5F1B, ATP5F1E, ATP5MC1, ATP5MC2, ATP5MF, ATP5MF-PTCD1, ATP5MK, ATP6V0D1, ATPAF2, ATRAID, ATXN1, ATXN10, ATXN1L, ATXN2, ATXN3, ATXN7, ATXN7L3, AUH, AURKB, B3GALT4, B4GALNT3, B4GALT1, BABAM2, BACE1, BAG5, BAIAP2, BAK1, BANF1, BAZ1B, BAZ2A, BAZ2B, BBC3, BBS2, BCAM, BCAS3, BCAT2, BCKDHB, BCL2, BCL2A1, BCL2L12, BCL3, BCL6, BCL7B, BDH2, BDNF, BET1L, BFSP1, BGLAP, BHLHA15, BLNK, BLOC1S3, BLTP2, BLTP3A, BMP2K, BMP6, BMP8A, BOC, BOLA1, BORCS7, BORCS8, BPTF, BRAP, BRCA2, BRK1, BSND, BSX, BTAF1, BTN1A1, BTN2A1, BTN2A2, BTN3A1, BTN3A2, BTN3A3, BUD13, BUD31, BYSL, C10orf95, C12orf43, C12orf76, C14orf39, C16orf86, C17orf107, C17orf58, C18orf32, C19orf38, C19orf44, C1QTNF4, C1QTNF5, C1S, C1orf146, C1orf185, C20orf144, C20orf173, C2CD2L, C2CD4A, C2orf68, C2orf72, C3orf49, C4orf17, C4orf36, C4orf54, C9, CAB39, CABIN1, CABLES1, CABP1, CACFD1, CACNA1C, CACNA1D, CACNB2, CAD, CALCOCO2, CALHM1, CALHM2, CALM3, CALR, CALR3, CAMK1D, CAMK2B, CAMK4, CAMKK2, CAMTA2, CAPN11, CAPZA1, CARD14, CARD9, CARM1, CARMIL1, CARMIL2, CASC3, CAST, CASZ1, CATSPER1, CBFA2T2, CBFB, CBL, CC2D2B, CCDC116, CCDC12, CCDC121, CCDC125, CCDC13, CCDC152, CCDC158, CCDC159, CCDC17, CCDC18, CCDC40, CCDC47, CCDC63, CCDC66, CCL22, CCNB1, CCND3, CCNJ, CCT3, CD302, CD36, CD46, CD68, CD79B, CDC123, CDC42, CDC42BPB, CDC6, CDH1, CDH3, CDK10, CDK12, CDK2, CDK2AP1, CDK5RAP1, CDK6, CDK7, CDK8, CDKAL1, CDKN1B, CDKN2C, CDON, CDT1, CEBPA, CEBPG, CEBPZ, CELA3A, CELF1, CELF5, CELSR2, CENPA, CENPH, CENPO, CENPT, CEP120, CEP131, CEP164, CEP250, CEP85L, CEP89, CERS2, CERS6, CERT1, CES1, CETP, CFAP184, CFAP20, CFAP44, CFAP65, CFAP70, CFAP73, CFH, CFHR1, CFHR2, CFHR3, CFHR4, CFHR5, CFI, CFL1, CGREF1, CHAC2, CHCHD7, CHD1L, CHD6, CHD8, CHLSN, CHMP1A, CHMP4A, CHMP6, CHRD, CHRNE, CHST4, CHSY3, CILP2, CIMAP1A, CIMAP1B, CIMIP4, CIRSR, CISD2, CIT, CKB, CKS1B, CLCN2, CLCNKA, CLCNKB, CLDN11, CLDN14, CLIP2, CLK2, CLMP, CLPSL1, CLPSL2, CLPTM1, CLTC, CMIP, CMTM5, CNBD2, CNBP, CNGB1, CNGB3, CNN2, CNNM1, CNNM2, CNPPD1, CNPY2, CNPY4, COA8, COL4A1, COL4A2, COL5A3, COLEC11, COLGALT2, COMMD2, COMMD4, COMMD6, COPB1, COPG1, COPZ1, COQ10A, COQ5, COQ8A, COQ8B, CORO1C, COX15, COX18, COX19, COXFA4L3, CPEB3, CPLANE1, CPLANE2, CPLX3, CPN1, CPNE1, CPNE2, CPNE3, CPNE4, CPPED1, CPS1, CPSF2, CPSF4, CPT1C, CPZ, CR1L, CRB1, CREB5, CRELD1, CRIM1, CRIP1, CRIP3, CRKL, CRLF1, CROCC, CROT, CS, CSF1, CSF3, CSGALNACT1, CSH1, CSH2, CSHL1, CSK, CSMD1, CSNK2A2, CST6, CTC1, CTCF, CTRL, CTSA, CTSK, CTSS, CTSZ, CUL7, CUTA, CUTC, CUX2, CWF19L1, CX3CL1, CXCL16, CXCL2, CXCL3, CXCR1, CYFIP2, CYP11B1, CYP11B2, CYP17A1, CYP19A1, CYP1A2, CYP26A1, CYP26B1, CYP26C1, CYP2A6, CYP2A7, CYP3A4, CYP3A5, CYP3A7, CYP7A1, CYP8B1, DAB2, DAGLA, DAND5, DAO, DAP3, DARS1, DAXX, DCAF12, DCAF16, DCP2, DCPS, DCST2, DCUN1D1, DDT, DDTL, DDX28, DDX42, DDX54, DECR2, DEF6, DEPDC1B, DGAT1, DGAT2, DGKA, DGKB, DGKD, DHODH, DHRS13, DHRS9, DHX38, DHX40, DIPK1A, DIS3L2, DLG5, DLK1, DLK2, DMPK, DMRTA2, DMWD, DNA2, DNAAF3, DNAH11, DNAJA4, DNAJB2, DNAJB4, DNAJC27, DNAJC5G, DNAJC9, DNASE2, DNLZ, DNM2, DNM3, DNMBP, DOC2A, DOCK6, DOCK7, DOK4, DOK7, DOT1L, DPAGT1, DPEP1, DPEP2, DPEP3, DPH1, DPM2, DPM3, DPY19L4, DPYSL5, DR1, DRAM1, DRC10, DRC12, DRC3, DRG2, DSCAML1, DSTN, DTX1, DUS2, DYM, DYNLT1, DYSF, E2F1, E2F3, ECD, ECM1, ECPAS, EDC4, EDEM2, EDN3, EEIG1, EFCAB13, EFEMP1, EFHD1, EFNA1, EFNA3, EFNA4-EFNA3, EFR3B, EFS, EGF, EGLN1, EGLN2, EHBP1, EHBP1L1, EIF1AD, EIF2AK3, EIF2B4, EIF2B5, EIF4A1, EIF4A3, EIF4B, EIF4E, EIF4EBP1, EIF5A2, EIF6, ELAPOR1, ELMO3, ELN, ELOVL4, ELOVL6, ELOVL7, ELP6, EMC3, EMG1, EMILIN1, EMILIN3, EML2, EML6, ENDOG, ENG, ENKD1, ENO3, ENPEP, ENSA, ENTPD4, ENTPD7, ENTR1, ENTREP3, EPAS1, EPB41L4A, EPHA2, EPHB4, EPO, EPOR, EPS15L1, EPS8L3, ERAL1, ERBB3, ERCC1, ERCC8, ERGIC2, ERGIC3, ERICH1, ERLEC1, ERP29, ERVW-1, ESR1, ESR2, ESRP1, ESRP2, ESYT1, ETV6, ETV7, EVI5, EXOC3L4, EXOC6, EXOC6B, EXOC8, EYA3, EZR, F12, F13B, FAAP24, FABP3, FABP6, FADS1, FADS2, FADS3, FAF1, FAIM2, FAM131A, FAM131C, FAM133B, FAM13A, FAM149B1, FAM169A, FAM171A2, FAM180B, FAM184B, FAM216A, FAM222A, FAM222B, FAM228A, FAM228B, FAM234A, FAM47E-STBD1, FAM89B, FANCE, FAR2, FARP2, FARSA, FAT3, FBLN5, FBRSL1, FBXL20, FBXO22, FBXO24, FBXO25, FBXO42, FBXO46, FBXO47, FBXW11, FCGR2A, FCGR3A, FCGRT, FCHO2, FCHSD2, FDPS, FEN1, FES, FGF2, FGF21, FGF5, FGFBP3, FGFR4, FIBIN, FIGNL1, FIMP1, FKBP5, FKBP6, FLI1, FLOT2, FLT3LG, FMO5, FN3K, FN3KRP, FNBP1L, FNBP4, FNDC3B, FNDC4, FNDC9, FOXA2, FOXA3, FOXH1, FOXN4, FOXO1, FRS3, FRYL, FSAF1, FSCN3, FTO, FTSJ3, FUBP1, FUBP3, FURIN, FUT1, FXR2, FZD4, FZD9, G6PC2, GAA, GAB2, GAD2, GADD45GIP1, GALNS, GALNT2, GAR1, GATAD1, GATAD2A, GATM, GBA1, GBGT1, GCC1, GCDH, GCK, GCKR, GCSAML, GDF11, GDF5, GDPD3, GEMIN7, GFI1, GFM2, GFOD2, GFY, GGA1, GGCX, GGT1, GGT5, GH1, GH2, GHR, GHSR, GIGYF1, GIGYF2, GINS3, GIP, GIPC2, GIPR, GIT2, GJA1, GLB1L, GLDN, GLIS1, GLIS3, GLMN, GLMP, GLP1R, GLT8D1, GLTP, GMIP, GML, GMPR, GMPR2, GNA12, GNA15, GNAO1, GNAS, GNAT2, GNAT3, GNB2, GNG2, GNL3, GNPAT, GOLPH3L, GOLT1B, GON4L, GOSR2, GOT1, GP1BA, GP9, GPAM, GPATCH8, GPBP1L1, GPC5, GPER1, GPN1, GPN3, GPR155, GPR4, GPR75, GPR78, GPR84, GPSM1, GPT, GRB10, GRHL1, GRK6, GRM4, GRPEL1, GSDMA, GSDMC, GSS, GSTM1, GSTM2, GSTM5, GSTT2, GSTT2B, GTF2B, GTF2E2, GTF2H5, GTF3C2, GTPBP4, GUCD1, GXYLT1, GYS1, GYS2, H1-1, H1-10, H1-2, H1-3, H1-4, H1-6, H2AC1, H2AC11, H2AC20, H2AC21, H2AC6, H2AC7, H2AX, H2BC1, H2BC11, H2BC12, H2BC21, H2BC4, H2BC5, H3C4, H4C3, H4C8, HAPLN4, HAVCR1, HBA1, HBA2, HBM, HBQ1, HBS1L, HBZ, HCAR1, HCAR2, HCAR3, HCN3, HCN4, HCRTR2, HDAC5, HDAC9, HECTD4, HEPHL1, HERPUD1, HEYL, HFE, HGFAC, HHATL, HHEX, HHIP, HIC1, HIC2, HIF1AN, HIF3A, HIGD1A, HINFP, HIRIP3, HJURP, HMBS, HMCES, HMG20A, HMGA1, HMGA2, HMGCR, HNF1A, HNRNPH3, HNRNPR, HOOK2, HORMAD1, HOXB1, HOXB2, HOXB3, HOXB4, HOXB5, HOXB6, HP, HPCAL4, HPDL, HPN, HPR, HPS1, HPSE2, HS1BP3, HS3ST4, HSD17B11, HSD17B13, HSD17B14, HSD17B6, HSF1, HSPA6, HSPA8, HTR2B, HVCN1, IAPP, ICAM2, IDE, IDI1, IDI2, IFT172, IFT20, IFT81, IGF1, IGF1R, IGF2, IGF2BP2, IGF2R, IGFBP4, IGFBP7, IGFL1, IGFL2, IGFL4, IHH, IKZF1, IKZF3, IKZF4, IL17RC, IL23A, IL25, IL36RN, IL38, IL40, IL4I1, IL6, IL6R, ILF3, ILRUN, IMP3, IMPA2, INA, INCA1, INO80E, INPP5A, INPP5D, INPP5E, INS, INS-IGF2, INSL6, INSR, INTS10, INTS3, IP6K3, IPO4, IQGAP2, IRAK2, IRF2BP1, IRF3, ISCA2, IST1, ISY1, ISY1-RAB43, ITGA1, ITGA2B, ITGA6, ITGA7, ITGB3, ITIH1, ITIH3, ITIH4, ITPKC, ITPR1, ITPR3, ITSN2, IVL, IZUMO1, IZUMO1R, JAK2, JHY, JMJD1C, JPH1, KANK1, KANK2, KANK4, KANSL1, KAT2B, KAT5, KBTBD4, KCNK3, KCNN3, KCNQ1, KCNQ5, KCNT2, KCTD10, KCTD13, KCTD17, KCTD20, KCTD21, KGD4, KHK, KIAA0232, KIAA1671, KIAA2013, KIF11, KIF1C, KIF9, KIFC1, KIFC2, KIFC3, KLC1, KLC4, KLF1, KLF2, KLHDC3, KLHDC7B, KLHL18, KLHL27, KLHL40, KLHL8, KLRG1, KMT5A, KPNA2, KPNB1, KRABD1, KRTCAP2, KRTCAP3, KSR2, KXD1, KYAT3, L3MBTL3, LARP4B, LASP1, LCAT, LCE6A, LCORL, LCT, LDAH, LDHAL6A, LDHB, LDLR, LEF1, LEMD2, LEP, LGALS1, LHX3, LHX5, LIMD2, LIN28B, LIPC, LIPG, LITAF, LLGL1, LMAN1L, LMAN2, LMF2, LMNA, LMO7, LMTK1, LMTK2, LOC400499, LOXL2, LPA, LPAR2, LPCAT3, LPIN3, LPL, LRATD2, LRCH4, LRIT3, LRMDA, LRP2, LRP4, LRPAP1, LRRC10B, LRRC14, LRRC36, LRRC37A2, LRRC3C, LRRC46, LRRC75A, LRRC75B, LTBP1, LTBP2, LTBP3, LUC7L, LY6K, LY75, LY75-CD302, LYN, M6PR, MACF1, MACO1, MADD, MAEA, MAN2A2, MAN2C1, MANBA, MAP1B, MAP1LC3A, MAP2K6, MAP3K12, MAP3K19, MAP3K20, MAP3K3, MAP4K2, MAPK14, MAPK3, MAPKAPK5, MAPRE3, MAPT, MARCHF5, MARCHF7, MARCHF8, MARK3, MARK4, MARVELD3, MAST1, MAST2, MAT2A, MAU2, MCAM, MCC, MCL1, MCM6, MCU, MDP1, MEA1, MECOM, MED1, MED20, MED22, MED24, MEIOSIN, MEN1, METAP1, METAP1D, MEX3A, MFAP2, MFN2, MFRP, MIA, MIEF2, MIF, MIGA1, MIIP, MINDY1, MINK1, MIP, MKLN1, MLEC, MLXIPL, MMAB, MMACHC, MMP15, MMP19, MMP24, MMP9, MNAT1, MOGAT2, MOS, MOSPD3, MOV10, MPDU1, MPG, MPHOSPH10, MPHOSPH9, MPRIP, MPST, MPV17, MROH2A, MRPL10, MRPL14, MRPL2, MRPL33, MRPS16, MRPS31, MRTFA, MSANTD1, MSL2, MSS51, MSTO1, MT1E, MT1F, MT1G, MT1H, MT1X, MT2A, MT3, MT4, MTARC1, MTARC2, MTCH2, MTF2, MTHFD1, MTHFD2L, MTMR11, MTNR1B, MTRFR, MTTP, MTX1, MUC1, MUSTN1, MUTYH, MVK, MXD3, MXI1, MYB, MYBPC2, MYBPC3, MYBPHL, MYH14, MYH6, MYH7, MYL2, MYL3, MYL6, MYL6B, MYL7, MYMK, MYO15A, MYO1B, MYO1H, MYO3A, MYO5B, MYO9B, MYOF, MYOZ1, MYPOP, MYRF, N4BP2L1, NAA25, NABP2, NACA, NAGS, NANOS2, NARS2, NASP, NBEAL2, NCAN, NCAPG, NCAPH2, NCLN, NCOA1, NCOA2, NCOA5, NCOA6, NCOA7, NCOR2, NDFIP1, NDUFA13, NDUFAF2, NDUFAF7, NDUFB1, NDUFS3, NECAB3, NECTIN2, NEDD4L, NEDD8, NEDD8-MDP1, NEGR1, NEIL1, NEK4, NEK8, NELFCD, NEO1, NEXN, NFATC1, NFATC3, NFKB1, NFS1, NHEJ1, NHERF4, NHSL1, NID2, NIPBL, NIPSNAP3A, NIPSNAP3B, NISCH, NKAIN1, NKPD1, NKX1-1, NKX2-3, NLK, NLRC5, NLRP6, NLRX1, NME4, NOA1, NOMO1, NOSIP, NOSTRIN, NOTCH1, NOVA2, NPC1, NPC2, NPEPPS, NPFF, NPIPA1, NPPC, NPR3, NPRL3, NPTX1, NR1D1, NR1H4, NR2C2AP, NRBF2, NRBP1, NREP, NRG4, NRN1L, NRXN2, NSD1, NSMAF, NSUN5, NT5C1A, NT5C2, NT5DC2, NTAN1, NUCLEOLIN, NUDT13, NUDT3, NUDT5, NUDT6, NUP155, NUP160, NUP210L, NUP37, NUP93, OAS1, OAS2, OAS3, OASL, OBP2B, OCIAD1, OCIAD2, ODAD3, ODF4, OGFOD1, OGFOD2, OIT3, OPA3, OR10A7, OR10P1, OR10Z1, OR2AP1, OR2K2, OR2W3, OR4F21, OR6C6, OR6C68, OR9K2, ORM1, ORM2, ORMDL3, OST4, OTUD4, OTX1, OVCA2, OVCH1, P2RX4, P2RX7, P4HA1, PA2G4, PABPC4, PACSIN1, PADI2, PAFAH1B2, PAH, PAIP2B, PAN2, PANX1, PAPPA2, PAPSS2, PAQR6, PARD6A, PARPBP, PARVB, PASK, PAX4, PAX8, PBLD, PBRM1, PBX4, PBXIP1, PCCB, PCGF6, PCIF1, PCNX3, PCOLCE, PCSK5, PCSK6, PCSK7, PCSK9, PDAP1, PDCD11, PDE10A, PDE3A, PDE3B, PDE4D, PDE8A, PDIA5, PDK1, PDX1, PDXDC1, PDXP, PEAK1, PEMT, PEPD, PEX1, PEX12, PEX6, PFAS, PFDN6, PFN1, PFN3, PGAP6, PGC, PGS1, PHAF1, PHB2, PHC1, PHETA1, PHF1, PHF12, PHF20, PHLPP2, PI4KA, PIEZO1, PIF1, PIGS, PIGU, PIH1D1, PIK3R3, PILRA, PILRB, PIP5K1B, PIP5KL1, PITPNC1, PITPNM2, PIWIL3, PKD2, PKD2L1, PKLR, PKN2, PKN3, PLA2G12B, PLA2G15, PLA2R1, PLAG1, PLB1, PLBD2, PLCE1, PLCG1, PLCL2, PLD2, PLEKHG1, PLEKHO2, PLG, PLLP, PLN, PLOD1, PLPPR2, PLTP, PLXDC1, PMCH, PMEL, PMF1, PMF1-BGLAP, PMFBP1, PMPCA, PMVK, PNMA8B, PNPLA3, POC5, POLD1, POLD2, POLDIP2, POLK, POLR2B, POLR2E, POLR2H, POLR3K, POM121, POMC, POMGNT1, POP7, POU2F3, PPA2, PPARA, PPARD, PPHLN1, PPM1D, PPM1G, PPM1J, PPM1M, PPP1CC, PPP1R13B, PPP1R16A, PPP1R37, PPP1R3C, PPP2R3A, PPP2R5D, PPP3CB, PPP4C, PPTC7, PRDM14, PRDM6, PRDX1, PREB, PRELID1, PRELID3B, PRICKLE1, PRICKLE2, PRIM1, PRKAB2, PRKACB, PRKAR1B, PRKCE, PRKD3, PRKG2, PRLR, PRMT1, PRMT7, PROCA1, PRR12, PRR29, PRR30, PRR5-ARHGAP8, PRRG2, PRSS23, PRUNE1, PSCA, PSD4, PSKH1, PSMA1, PSMA5, PSMB10, PSMB6, PSMC3, PSMC5, PSMD1, PSMD13, PSMD3, PSMD6, PSME3IP1, PSME4, PSRC1, PSTPIP1, PTCD1, PTCH1, PTGES3, PTGIR, PTH1R, PTH2, PTK7, PTPMT1, PTPN11, PTPN14, PTPN23, PTPN3, PTPN6, PTPN9, PTPRC, PTPRH, PTPRJ, PTPRK, PTPRN, PTRH2, PTRHD1, PXN, PXT1, PYGM, PYGO2, PYM1, PYROXD1, PYROXD2, PYY, QPCT, QPCTL, QSOX2, QTGAL, QTRT1, R3HCC1, R3HDM1, RAB11FIP3, RAB24, RAB2B, RAB34, RAB3GAP1, RAB3IL1, RAB40B, RAB43, RAB4B, RAB5B, RABGGTA, RAD17, RAD23A, RAD9B, RAET1L, RAI1, RALGDS, RALGPS2, RANBP10, RAPGEF4, RAPSN, RASA2, RASAL1, RASAL2, RASD1, RASGRP2, RASIP1, RASSF6, RBFOX1, RBFOX3, RBKS, RBM12, RBM19, RBM39, RBM48, RBMS2, RBMXL1, RBPMS, RCL1, RCN3, RCOR1, RECQL, RECQL4, REEP3, REEP5, RELA, RELB, RESP18, REST, RETREG2, REX1BD, REXO4, RFC2, RFT1, RFXANK, RGL2, RGL3, RGS12, RGS14, RGS17, RHBDF1, RHBG, RHCE, RHD, RHOC, RIC8A, RILPL2, RIMBP3C, RIOK3, RIPOR1, RITA1, RMC1, RMDN1, RNASEH1, RNASEH2A, RNASEH2C, RNF146, RNF167, RNF181, RNF212B, RNF213, RNF214, RNF26, RNF41, RNF6, RNFT1, ROMO1, RORA, RPAP2, RPEL1, RPGRIP1, RPH3A, RPIA, RPL10A, RPL13A, RPL17, RPL17-C18orf32, RPL22L1, RPL23, RPL23A, RPL41, RPL5, RPL6, RPL7A, RPRML, RPS10, RPS10-NUDT3, RPS11, RPS18, RPS26, RPS6KB1, RPS7, RPTOR, RRAS, RRAS2, RRBP1, RREB1, RRH, RRN3, RRP36, RSPH6A, RSPO3, RSPRY1, RSRP1, RTBDN, RTN4RL1, RTP2, RTRAF, RUFY2, RUFY4, RUNDC3B, RUNX2, RUSC1, RUVBL2, RXRG, RYBP, RYK, S100A12, S100A3, S100A4, S100A5, S100A6, S100A7A, S100A9, S1PR4, SACK1B, SACK1C, SAE1, SAG, SAMM50, SAP25, SARM1, SARNP, SARS1, SART1, SAT2, SAXO4, SBF2, SBNO1, SBNO2, SCAF1, SCAMP2, SCAMP3, SCAND1, SCAP, SCARB1, SCD, SCD5, SCGB1A1, SCGB1C1, SCGN, SCIMP, SCN1B, SCN4A, SCN5A, SCRN2, SCRN3, SCUBE3, SDCBP, SDF2, SDF2L1, SDHB, SDR16C5, SDS, SEC16A, SEC16B, SEC31B, SELENOP, SELPLG, SEMA3C, SEMA3G, SENP3, SEPTIN2, SEPTIN5, SERAC1, SERINC2, SERPINA3, SERPINA5, SERPIND1, SERPINF1, SERPINF2, SERPINH1, SESN2, SET, SETD2, SETDB1, SF1, SF3B4, SFMBT1, SFTPB, SFXN2, SFXN5, SGSH, SGSM1, SGSM2, SGSM3, SH2B3, SH3BGRL2, SH3BP1, SH3BP2, SH3PXD2A, SHBG, SHC1, SHE, SHMT1, SHROOM3, SIDT1, SIDT2, SIGLEC1, SIGLEC11, SIK3, SIN3A, SINHCAF, SIPA1, SIRPA, SIRT3, SIX1, SIX2, SIX3, SIX4, SIX5, SIX6, SKIC8, SLC12A3, SLC12A4, SLC12A5, SLC12A9, SLC14A1, SLC14A2, SLC17A1, SLC17A2, SLC17A3, SLC17A4, SLC17A7, SLC22A11, SLC22A12, SLC22A2, SLC22A3, SLC22A7, SLC23A3, SLC25A11, SLC25A12, SLC25A15, SLC25A16, SLC25A28, SLC26A11, SLC26A8, SLC27A3, SLC28A2, SLC2A11, SLC2A2, SLC2A6, SLC30A3, SLC30A8, SLC33A2, SLC34A1, SLC35D4, SLC35F1, SLC39A12, SLC39A13, SLC39A5, SLC44A2, SLC46A1, SLC4A1, SLC4A1AP, SLC50A1, SLC52A1, SLC5A6, SLC68A1, SLC6A13, SLC7A1, SLC7A13, SLC7A6, SLC7A6OS, SLC7A9, SLC8B1, SLC9A5, SLC9B1, SLC9B2, SLCO1A2, SLCO1B1, SLCO1B3, SLCO1B3-SLCO1B7, SLCO1C1, SLFN12L, SLFN14, SMARCA4, SMARCC2, SMARCD2, SMG5, SMG6, SMIM29, SMPD3, SMPDL3B, SNAP29, SNAPC4, SND1, SNF8, SNRNP25, SNRNP40, SNRNP70, SNRPA, SNRPD2, SNRPD3, SNTA1, SNUPN, SNX13, SNX17, SNX33, SNX9, SOCS2, SORT1, SOX15, SOX9, SP100, SP9, SPACDR, SPAG4, SPAG5, SPAG7, SPATA21, SPATA2L, SPATA3, SPATA31H1, SPATA33, SPC24, SPC25, SPCS1, SPDEF, SPECC1L, SPI1, SPIB, SPICE1, SPINK2, SPMIP8, SPMIP9, SPOUT1, SPP1, SPPL2A, SPPL3, SPR, SPRTN, SPRYD3, SPTA1, SPTBN1, SPTY2D1, SPX, SREBF1, SRP19, SRPK1, SRR, SRSF3, SSBP3, SSH1, SSR2, ST3GAL4, ST6GALNAC4, ST6GALNAC6, ST7L, STAB1, STAG1, STAM, STARD10, STAT2, STBD1, STC1, STEAP1B, STH, STIMATE, STIMATE-MUSTN1, STK16, STK38, STK39, STKLD1, STN1, STRADA, STRIP1, STXBP6, SUFU, SUGP1, SUOX, SUPT16H, SUPT3H, SUPT6H, SUPT7L, SURF1, SURF2, SURF4, SURF6, SUSD2, SV2A, SV2C, SVOP, SWAP70, SWSAP1, SYCE2, SYCE3, SYF2, SYMPK, SYN3, SYNGAP1, SYNJ2, SYT11, SYT5, SYT7, SYTL3, SZRD1, TAC3, TADA2B, TAF11, TAF4, TAF5, TAF6, TAF8, TAFA3, TAGLN, TANGO6, TAOK2, TAPBP, TARBP2, TARS2, TASOR, TAT, TBC1D13, TBC1D14, TBC1D16, TBC1D17, TBC1D32, TBC1D4, TBCD, TBKBP1, TBL2, TBX2, TBX5, TBX6, TBXT, TCEA3, TCF21, TCF23, TCF7L1, TCHP, TCP11, TCTN1, TDRD10, TDRD15, TDRD9, TDRP, TEAD3, TECPR1, TECTB, TEDC1, TERT, TESK2, TET1, TET2, TEX35, TFAP2B, TFAP2D, TFDP2, TFEB, TFR2, TFRC, TGFB2, TGM1, TH, THBS3, THEMIS, THOC1, THOC7, THPO, THRA, THRB, TIMD4, TIMELESS, TIMM29, TINF2, TIPE3, TLCD1, TLCD2, TLCD3B, TLCD5, TLR9, TM4SF4, TM6SF2, TM9SF1, TMC6, TMC8, TMED1, TMED5, TMEM101, TMEM116, TMEM119, TMEM121, TMEM131L, TMEM150A, TMEM150C, TMEM171, TMEM174, TMEM18, TMEM181, TMEM214, TMEM219, TMEM236, TMEM258, TMEM266, TMEM270, TMEM50A, TMEM59L, TMEM63B, TMEM69, TMEM72, TMEM79, TMEM97, TMPRSS11A, TMPRSS6, TMT1B, TMUB2, TNFAIP1, TNFAIP2, TNFRSF13B, TNFSF12, TNFSF12-TNFSF13, TNFSF13, TNKS2, TNNC1, TNNI3, TNNT1, TNPO1, TNRC6B, TNRC6C, TNS2, TOE1, TOM1L2, TOMM40, TOMM6, TONSL, TOP1, TOP3A, TOX4, TPCN1, TPM3, TPPP3, TRAF3, TRAF4, TRAFD1, TRAPPC6A, TRIB1, TRIM22, TRIM36, TRIM38, TRIM46, TRIM5, TRIM50, TRIM54, TRIM58, TRIM67, TRIM8, TRIP11, TRMT10A, TRMT61A, TRPC4AP, TRPM7, TRPM8, TRPS1, TRPV4, TSACC, TSEN15, TSG101, TSNAXIP1, TSPAN1, TSPAN16, TSPAN3, TSR1, TSSK4, TSSK6, TST, TTBK1, TTK, TUBA4A, TUBB1, TUBD1, TULP1, TULP4, TWF2, TXNL4B, TYMP, UBA52, UBAP2, UBE2D3, UBE2E2, UBE2L3, UBE2Q2, UBE2Z, UBE3B, UBTF, UBXN2B, UBXN4, UCHL3, UCN, UEVLD, UGT1A1, UGT1A10, UGT1A4, UGT1A6, UGT1A7, UGT1A8, UGT1A9, ULBP1, ULK3, UNC119B, UNCX, UNG, UPB1, UQCC1, UQCC2, UQCC5, USB1, USP1, USP14, USP24, USP30, USP33, USP35, USP39, USP40, USP49, USP50, USP54, USP6, USP8, UVRAG, UVSSA, VAMP5, VAMP8, VEGFA, VHL, VHLL, VMA12, VMP1, VPS13C, VPS29, VPS37D, VPS52, VPS9D1, VRK3, VTN, WASHC2C, WASHC3, WBP1L, WDR46, WDR70, WDR72, WDR81, WFS1, WHRN, WIPF2, WIPI1, WNT2B, WNT3, WNT4, WNT8B, WNT9B, WWP1, WWTR1, XKR6, XKR8, XRCC3, YAF2, YDJC, YIPF2, YJEFN3, YKT6, YPEL2, YPEL3, YY1AP1, ZAR1L, ZBED8L, ZBTB20, ZBTB22, ZBTB38, ZBTB39, ZBTB41, ZBTB42, ZBTB7B, ZBTB9, ZC3H10, ZC3H4, ZC3HAV1, ZCCHC17, ZCRB1, ZCWPW1, ZDHHC1, ZDHHC19, ZEB1, ZER1, ZFAND2B, ZFAND4, ZFAT, ZFHX3, ZFP3, ZFP90, ZFPM2, ZFTRAF1, ZFYVE21, ZHX3, ZKSCAN5, ZMIZ1, ZMIZ2, ZMYND15, ZNF143, ZNF19, ZNF23, ZNF232, ZNF296, ZNF318, ZNF319, ZNF322, ZNF335, ZNF366, ZNF385A, ZNF394, ZNF436, ZNF444, ZNF473, ZNF512, ZNF513, ZNF594, ZNF596, ZNF638, ZNF655, ZNF750, ZNF76, ZNF787, ZNF789, ZNF800, ZNF821, ZNF827, ZNRD2, ZPR1, ZRANB3, ZSCAN25, ZSWIM5, ZSWIM6, ZZZ3
Column: mmc5.xlsx-S6_Gene_mapping-Unnamed_1
Caption: locus to a gene using FUMA27 and then counted the number of phenotypes associated (**Table S6**)  Table S6. Gene mapping results, related to Figure 2We report gene mapping results obtained by using the SNP2GENE function of FUMA

Paper: PMC9903843 (part 1 of 3)
